Paper: PMC12089236
Source: Rummagene, which extracts columns of genes from supplementary tables. Genes are given as human symbols even where the study used another organism, and not in the table's order.

Column: 12013_2024_Article_1586.nxml-Table_2-Unnamed_0
Genes (5): BGLAP GAPDH METTL3 RUNX2 ZEB1
